Paper: PMC10547624 (part 2 of 2)
Gene lists read by software from the paper's tables and supplementary files (Rummagene). Names were converted to human gene symbols, whatever the organism studied; row order is not kept.

Column: 10565_2021_9680_MOESM5_ESM.xlsx-PEG-AuNPs-GeneSymbol
Caption: exposure (132/102, 201/124, 181/115, and 316/124 for PEG-AuNPs, Fe3O4NPs, SiO2NPs, and TiO2NPs, respectively) (Table **S5**)  (XLSX 161 kb)
Genes (102): AMT, EID2B, TMPRSS2, LENG8, SEC16A, BLTP3B, RASD2, STIM1, LPCAT4, FXR1, ZNF48, CD44, SLC12A5, PHF12, FNBP1, C1QL1, LRRC10B, BCL2L1, WNT2B, KDM6A, KLF6, TMEM165, MED25, PARD3, PSMB10, CALU, ETS1, PNKD, AGAP1, PSMG4, NUP188, RUNX2, SGK1, NFKBID, CCND1, RUNX1, NBEAL2, VPS11, LETM2, MARK4, UCP2, POFUT2, RBMS1, SRP9, TBCB, GIGYF1, LATS1, TRIM14, G6PC3, RAB11B, CRLF1, GOLGB1, MRPL2, NFKB2, PFKFB3, SMG7, FRAT1, ICAM5, FCMR, GDA, ZNF331, PLK1, KLHL14, LAMA1, SMARCA5, KDM6B, MINK1, NRP2, BCL10, GTPBP2, CYP2R1, LIMS2, PRICKLE3, PTPRG, BSG, KCTD21, NFIB, GAL3ST1, CXCL3, GDNF, FOS, G6PD, FOXS1, GOLGA3, CNOT4, NGRN, SPRY4, HNF1A, GUCY1B1, FBXO31, COL9A2, LCA5, ZFYVE28, HMGN2, CCBE1, CDC42, SLC16A13, G0S2, ARHGEF1, COL7A1, PTGS2, SHB

Column: 10565_2021_9680_MOESM5_ESM.xlsx-Fe3O4NPs-GeneSymbol
Caption: exposure (132/102, 201/124, 181/115, and 316/124 for PEG-AuNPs, Fe3O4NPs, SiO2NPs, and TiO2NPs, respectively) (Table **S5**)  (XLSX 161 kb)
Genes (121): FANCM, ZNF189, PAN3, SEMA4B, PTPRF, DPM3, MAFB, KCNK3, FGF3, CTTNBP2, G0S2, ZNF568, SETD1A, MAP3K8, MAP9, ALX1, IGF2, WTIP, ZNF557, AGAP1, TRMT1L, PNMA8B, ZNF260, AKT2, RBFOX2, KIFC3, FLCN, WNT7B, CNOT4, KIFC2, PPP1R3C, KBTBD6, CIRBP, ST8SIA4, HAS3, NAV1, ZNF628, INHBB, ARSD, PROC, CLCN6, ZC3H6, DNAAF11, PRICKLE4, FOXL2, NRG2, ZNF518B, ZNF35, CLK1, PTBP1, DGKE, C1orf159, MXRA5, RTN3, PLSCR3, ALKAL2, ZNF527, HOXD3, CENPE, DRD4, SPG7, MYCN, AMZ1, CADM3, ADGRG2, PHOSPHO2, ZNF284, ZNF132, SLC2A13, TRIM23, SPPL2B, FOS, EID2B, TRIM31, ZNF569, GOLGA3, UTRN, TEF, IKZF2, DHX30, ZSCAN30, MAOB, NFYB, SNX22, CAMSAP1, CDC14B, KLF8, SLC1A7, TRA2B, CNOT6L, CCND1, CDK10, TMEM229B, INTS6, ZCCHC2, RIOX2, CTTNBP2NL, ADAMTS16, ANXA11, RREB1, BCOR, REC8, DAZAP1, FGFR2, UBN2, DNAJC11, GMPPA, CNP, MATCAP2, GAPVD1, FOXJ1, EEA1, MGRN1, ZNF215, EGR2, LCA5, CDK17, ZNF280B, ACAN, GPR35, MAPKAP1

Column: 10565_2021_9680_MOESM5_ESM.xlsx-SiO2NPs-GeneSymbol
Caption: exposure (132/102, 201/124, 181/115, and 316/124 for PEG-AuNPs, Fe3O4NPs, SiO2NPs, and TiO2NPs, respectively) (Table **S5**)  (XLSX 161 kb)
Genes (113): ELMO2, THOC2, IRAK3, TRIB1, HSPB6, MYCN, ZKSCAN1, STARD10, ZC3H12A, TOPORS, AKT1, TRAF2, ZSCAN30, GIT1, SYDE1, SEMA6A, SUV39H1, SLC2A13, MAFB, OBSCN, IQGAP2, RFNG, PARP3, ZNF518A, SNAPC5, NR2F1, SDF4, RAB1B, PRMT7, RNF187, TMEM52, BCL2L1, KLC2, RTBDN, SCNN1A, SUPT3H, DMTF1, OSBPL8, TSLIG2, EFHD1, BCL2L11, MBTD1, PAX7, NDUFAF2, NUAK2, RNF40, ISLR2, TSPAN9, ADGRG2, STAG2, SNX21, DDX59, NBEAL2, IVD, CANT1, ADAMTS9, CYB5R4, PIGS, MANBAL, USP15, PDK4, LHX2, NFKBID, SMARCA5, SCUBE1, KIF14, MXD1, NOTCH3, RUSF1, CNTLN, SELENOI, PHF6, SLIT2, SRM, ZNF628, GGA1, MYO5A, SGK3, FOS, OAF, EHBP1, SRSF11, CCND1, GLE1, CCNE2, SPTBN1, ZDHHC21, KLHL33, SUGP1, LRRC2, RASGRP2, PAX8, LHX1, GDNF, SPSB3, SOX9, IFT140, KCNIP3, CAD, AGBL5, HIC1, DYNLT3, CDH22, BEX1, CNP, INPP4B, ANAPC1, CPEB3, TFG, HOXA5, ANKRD12, MUL1, AKT1S1

Column: 10565_2021_9680_MOESM5_ESM.xlsx-TiO2NPs-GeneSymbol
Caption: exposure (132/102, 201/124, 181/115, and 316/124 for PEG-AuNPs, Fe3O4NPs, SiO2NPs, and TiO2NPs, respectively) (Table **S5**)  (XLSX 161 kb)
Genes (121): LTBP2, HMBOX1, BCL9L, G6PD, NR2F1, THOC2, RAP2B, MON2, RTKN2, MAN2C1, GDNF, AGRN, TMEM121, EML4, NRP2, PTPN23, DOT1L, SLF2, PHKG2, TAOK3, NXNL2, SPECC1L, GRHL1, PTPRG, ZEB1, PSMD9, LIMS2, ZNF786, STAG2, MAML3, CNNM2, DDX59, CITED2, LHX1, FBXL18, PTPN2, ZBED1, MAFF, NEURL4, NUAK2, GUCY1B1, NOTCH1, DCAF1, CRABP2, BICDL1, ST8SIA3, CACHD1, MYC, MIER1, STIM1, TRIM38, SPATA24, LOXL2, NFXL1, LRRK2, LEO1, ST8SIA4, CAPRIN2, HOXD3, AKT1S1, FAM20A, HP1BP3, PLSCR4, NFKBID, PRKAG2, RREB1, FBXW8, CASKIN2, RLF, DIDO1, ZNF74, ZFP36L1, CES2, NR1D1, RIC8B, APBA1, ATRN, SFXN3, MARK4, MACF1, KRCC1, PBX4, KIFC3, MYLK, AMD1, SCOC, ZNF233, ZNF460, MXD3, ZC3H12A, STARD9, YLPM1, ELK1, PLEC, TEX261, PIGS, NTRK3, CNTLN, RASSF3, MINDY2, CDC42, ZAR1, TAMALIN, PIP5K1C, TAF3, NFIB, HYOU1, ALX1, BAX, GFI1B, MEIS1, EIF3A, SLTM, CIT, DNAJB12, FOS, BCOR, HBEGF, FLYWCH1, SELENOI, GNG4

Column: 10565_2021_Article_9680.nxml--Gene
Caption: resulted in up-regulation of gene expression, the 10 top-ranked genes were primarily down-regulated after SiO**2**  List of genes significantly deregulated by all INPsZNF571C12orf60FOSTRIM4LCA5MYBTMEM56-RWDD3GPATCH11
Genes (13): LIMS2, TNF, CCND1, CYP2D6, CXCL3, IL24, AIRE, GDNF, MED12, SGK1, CSF2, NFKBID, SH3TC2

Column: 10565_2021_Article_9680.nxml--Gene_1
Genes (9): ZNF628, GTPBP2, CXCL2, NYNRIN, DPY19L3, NEDD9, IL6, ZNF827, SPDEF

Column: 10565_2021_Article_9680.nxml--Gene_2
Genes (8): MYB, C12orf60, ZNF571, TLCD4-RWDD3, LCA5, TRIM4, GPATCH11, FOS

Column: 10565_2021_9680_MOESM4_ESM.xlsx-PEG-AuNPs-Matched_genes
Caption: includes receptors controlling development and homeostasis. All significantly deregulated pathways are presented in Table **S4**  (XLSX 26 kb)
Genes (35): BCL2L1, CAV3, GZMB, GGT5, EDNRA, CDKN1B, BMPR1B, MT-CO2, ACAN, COA6, IL1A, CISH, BCL10, CSF2, FHIT, AMH, PTGS2, AGRN, CXCL3, CDC42, CYP2D6, CSF1, TNF, BACH1, C3, MT-CO1, STS, IL6, CALU, NR3C1, FOS, RUNX2, C1S, CTBP2, ATP5PB

Column: 10565_2021_9680_MOESM4_ESM.xlsx-PEG-AuNPs-Unnamed_5
Caption: includes receptors controlling development and homeostasis. All significantly deregulated pathways are presented in Table **S4**  (XLSX 26 kb)
Genes (36): COX5A, IL1A, CDC42, PAK2, MAP3K8, GDNF, IL6, ARSD, KLF6, JAK3, EDNRA, CTSD, ARID5B, FOS, DUSP8, NFKB2, CASK, CDKN1B, SOX2, HNF1A, DTX3, HIPK1, JAG2, GZMB, CSF2, CXCL14, MT-CO2, C3, GSTM2, TNF, RUNX2, BSG, PTGS1, CXCL2, NR3C1, BCL2L1

Column: 10565_2021_9680_MOESM4_ESM.xlsx-PEG-AuNPs-Unnamed_6
Caption: includes receptors controlling development and homeostasis. All significantly deregulated pathways are presented in Table **S4**  (XLSX 26 kb)
Genes (36): SPTAN1, GZMB, MSH5, CISH, F8, CDKN1B, SERBP1, FKBP8, COL9A2, CYP2D6, FOS, MAP3K8, FHIT, MT-ND2, EPB41, CTBP2, JAK3, MT-CO2, TNF, DPP9, KLF6, MINK1, COX5A, PAK2, KLF7, RARB, PTGS2, IL1A, IL6, NFATC2, GPX3, CXCL2, JAG2, SOS1, RUNX2, MASP2

Column: 10565_2021_9680_MOESM4_ESM.xlsx-PEG-AuNPs-Unnamed_7
Caption: includes receptors controlling development and homeostasis. All significantly deregulated pathways are presented in Table **S4**  (XLSX 26 kb)
Genes (28): PNKD, TNF, IL1A, MAP3K8, LAMA1, LATS1, PLK1, NFATC2, SOS1, STXBP2, NR3C1, EIF2S1, NFKB2, MASP2, MT-ND2, MT-ND5, MYB, GZMB, CSF1, PIP5K1C, SGK1, FOS, IL6, CXCL2, PTGS2, CXCL3, G0S2, PAK2

Column: 10565_2021_9680_MOESM4_ESM.xlsx-PEG-AuNPs-Unnamed_8
Caption: includes receptors controlling development and homeostasis. All significantly deregulated pathways are presented in Table **S4**  (XLSX 26 kb)
Genes (20): FOS, IL6, PTX3, PTGS2, ZYX, RARB, SOS1, PTPN18, IL24, HNF1A, IL1A, PLK1, ARHGAP33, RUNX2, MAP3K8, EEF2, G6PC3, MT-ND5, TNF, NFKB2

Column: 10565_2021_9680_MOESM4_ESM.xlsx-PEG-AuNPs-Unnamed_9
Caption: includes receptors controlling development and homeostasis. All significantly deregulated pathways are presented in Table **S4**  (XLSX 26 kb)
Genes (17): SLC9A1, MAP3K8, IL6, PTX3, SOS1, TNF, RARB, EPB41, NOS1AP, PLK1, NFATC2, NFKB2, UCP2, SOX2, PTGS2, RELA, GDNF

Column: 10565_2021_9680_MOESM4_ESM.xlsx-PEG-AuNPs-Unnamed_10
Caption: includes receptors controlling development and homeostasis. All significantly deregulated pathways are presented in Table **S4**  (XLSX 26 kb)
Genes (13): ORM1, TNF, NR3C1, PAK2, NFATC2, FOS, MLXIPL, STXBP2, RBCK1, IL1A, SOS1, JAK3, XYLT2

Column: 10565_2021_9680_MOESM4_ESM.xlsx-PEG-AuNPs-Unnamed_11
Caption: includes receptors controlling development and homeostasis. All significantly deregulated pathways are presented in Table **S4**  (XLSX 26 kb)
Genes (7): TNF, STS, SOS1, LAMA1, NR3C1, IL6, IL18BP

Column: 10565_2021_9680_MOESM4_ESM.xlsx-PEG-AuNPs-Unnamed_12
Caption: includes receptors controlling development and homeostasis. All significantly deregulated pathways are presented in Table **S4**  (XLSX 26 kb)
Genes (6): TNF, TNFAIP3, PTGS2, MYB, IL6, SOX2

Column: 10565_2021_9680_MOESM4_ESM.xlsx-Fe3O4NPs-Matched_genes
Caption: includes receptors controlling development and homeostasis. All significantly deregulated pathways are presented in Table **S4**  (XLSX 26 kb)
Genes (13): CHAT, CSF2, FOS, CXCL2, EGR1, CYP2D6, CXCL1, CEBPA, ACAN, HSD17B7, CD69, IL6, HMBOX1

Column: 10565_2021_9680_MOESM4_ESM.xlsx-Fe3O4NPs-Unnamed_5
Caption: includes receptors controlling development and homeostasis. All significantly deregulated pathways are presented in Table **S4**  (XLSX 26 kb)
Genes (9): CXCL3, CYP2D6, CXCL2, IL6, CXCL1, NOG, MAP3K8, PDHA1, FOS

Column: 10565_2021_9680_MOESM4_ESM.xlsx-Fe3O4NPs-Unnamed_6
Caption: includes receptors controlling development and homeostasis. All significantly deregulated pathways are presented in Table **S4**  (XLSX 26 kb)
Genes (8): FOS, TNFAIP3, KRT13, CXCL2, NTF3, IL24, MAP3K8, IL6

Column: 10565_2021_9680_MOESM4_ESM.xlsx-Fe3O4NPs-Unnamed_7
Caption: includes receptors controlling development and homeostasis. All significantly deregulated pathways are presented in Table **S4**  (XLSX 26 kb)
Genes (5): IL6, EGR1, PTPRF, STEAP4, TNFAIP3

Column: 10565_2021_9680_MOESM4_ESM.xlsx-SiO2NPs-Matched_genes
Caption: includes receptors controlling development and homeostasis. All significantly deregulated pathways are presented in Table **S4**  (XLSX 26 kb)
Genes (16): YBX1, APOA1, CECR2, DLK1, E2F4, CHRD, CXCL1, MFGE8, GPX3, FOS, CD86, SETD3, ETNK2, CSF2, TGFBR2, HSP90AA1

Column: 10565_2021_9680_MOESM4_ESM.xlsx-SiO2NPs-Unnamed_5
Caption: includes receptors controlling development and homeostasis. All significantly deregulated pathways are presented in Table **S4**  (XLSX 26 kb)
Genes (14): FOS, E2F4, GPER1, TGFBR2, GPX3, TNF, ETNK2, SMC1A, PRODH, SF3B4, GSTM4, SCN2A, CXCL1, SUV39H1

Column: 10565_2021_9680_MOESM4_ESM.xlsx-SiO2NPs-Unnamed_6
Caption: includes receptors controlling development and homeostasis. All significantly deregulated pathways are presented in Table **S4**  (XLSX 26 kb)
Genes (7): TGFBR2, ZDHHC8, HSP90AA1, TNF, SEMA6A, SMC1A, GPX3

Column: 10565_2021_9680_MOESM4_ESM.xlsx-TiO2NPs-Matched_genes
Caption: includes receptors controlling development and homeostasis. All significantly deregulated pathways are presented in Table **S4**  (XLSX 26 kb)
Genes (17): CYP2D6, ADORA2A, DLX2, LRP5, ABCD1, CEBPA, CSF2, DCLRE1C, NPR1, FGF7, PYGM, HMBOX1, FOS, CD69, ABCC2, SOX2, IFNLR1

Column: 10565_2021_9680_MOESM4_ESM.xlsx-TiO2NPs-Unnamed_5
Caption: includes receptors controlling development and homeostasis. All significantly deregulated pathways are presented in Table **S4**  (XLSX 26 kb)
Genes (12): CYP2D6, MINK1, TCF7L2, KLK6, GSTM2, PDE2A, NOX4, SLC47A2, FOS, SOX2, FGF7, GDNF

Column: 10565_2021_9680_MOESM4_ESM.xlsx-TiO2NPs-Unnamed_6
Caption: includes receptors controlling development and homeostasis. All significantly deregulated pathways are presented in Table **S4**  (XLSX 26 kb)
Genes (8): CYP2D6, SOX2, NOX4, LRP5, TCF7L2, SLC6A9, ARHGAP33, PDK4
